Paper: PMC13661688
Gene lists read by software from the paper's tables and supplementary files (Rummagene). Names were converted to human gene symbols, whatever the organism studied; row order is not kept.

Column: 10238_2026_2354_MOESM1_ESM.docx-6-Outcome
Genes (8): ESR1, CRP, NAAA, LOC102723407, C4A, CYGB, C3, IL6
